Gene lists read by software from the paper's tables and supplementary files (Rummagene). Names were converted to human gene symbols, whatever the organism studied; row order is not kept.

Genes (43): ABCB4, HNMT, SLC47A2, PNMT, CYP1B1, SLC2A9, ABCC2, NR1I2, CYP21A2, CYP3A4, UGT1A9, SLCO1B1, SLC28A3, UGT1A8, CYP2D6, XDH, CYP1A2, ABCC11, CYP4A11, CYP2C19, NAT1, CYP2A6, SLC47A1, UGT1A4, SLC10A2, CYP24A1, GSTP1, SLC22A12, SLC22A2, NR1I3, CYP17A1, FMO3, NAT2, CES1, CYP11B1, CYP2C9, UGT1A10, TPMT, CYP2A13, CYP2C8, DPYS, CYP2J2, CYP2B6
Column: 41397_2018_44_MOESM8_ESM.xlsx-all_variants-Gene; 41397_2018_44_MOESM6_ESM.xlsx-Sheet1-Gene; 41397_2018_44_MOESM5_ESM.xlsx-Sheet1-Gene; 41397_2018_44_MOESM4_ESM.xlsx-Sheet1-Gene
Caption: The majority of the 337 variants analyzed in this study were rare (n = 28**5**)  Supplementary Table 5

Genes (36): CYP24A1, CYP3A4, CYP2J2, ABCC2, CYP2C19, CYP1A2, HNMT, SLC10A2, NAT1, CYP2C9, CYP2B6, CYP2C8, ABCC11, PNMT, FMO3, NR1I3, CES1, ABCB4, TPMT, CYP2D6, CYP4A11, CYP2A6, SLC22A12, XDH, CYP2A13, SLC47A1, CYP11B1, NAT2, DPYS, CYP1B1, NR1I2, SLC2A9, UGT1A10, UGT1A9, GSTP1, CYP21A2
Column: 41397_2018_44_MOESM8_ESM.xlsx-only_LOF_and_neutral-Gene
Caption: The majority of the 337 variants analyzed in this study were rare (n = 28**5**)  Supplementary Table 5

Paper: PMC6462826
